Paper: PMC13637360 (part 1 of 2)
Gene lists read by software from the paper's tables and supplementary files (Rummagene). Names were converted to human gene symbols, whatever the organism studied; row order is not kept.

Column: 12890_2026_4490_MOESM3_ESM.docx-0-PFHxS_targets_n_196
Genes (120): ABCD2 ACADM ACE ADH5 AKT2 ANXA5 APOA2 ARSA BACE1 BMP2 BRAF BST1 CASP1 CASP3 CASP7 CCNA2 CCNT1 CDK6 CFB CHEK1 CMA1 CTSG DAPK1 DCK DHFR DPEP1 DPP4 DUT EGFR EPHB4 ERBB4 ESR1 FABP4 FABP5 FABP6 FABP7 FDPS FGF1 FGFR1 FKBP3 FNTA FOLH1 GATM GMPR GRB2 GSTM1 GSTM2 GSTP1 GSTT2 HCK HMOX1 IL2 INSR JAK2 JAK3 KIF11 KIT LCK LCN2 MDM2 MIF MMP12 MMP13 MMP2 MMP3 MMP8 MMP9 NCKAP1 NOS3 NQO1 NR1H2 NR1H3 NR1H4 NR1I2 NR1I3 NR3C1 NR3C2 OAT PADI4 PAK5 PAK6 PDE3B PDE4B PDE4D PDE5A PDK2 PDPK1 PGF PIMREG PNMT PPARA PPARG PRDX5 PROCR RARA RARB RARG RORA RXRA RXRB SERPINA1 SETD7 SGPL1 SHBG SIRT5 SPAG1 SRC STAT1 STS SULT1E1 TEK TGFB2 TGM3 THRB TPH1 TYRP1 VDR WAS XIAP ZAP70

Column: 12890_2026_4490_MOESM3_ESM.docx-0-PFNA_targets_n_206
Genes (129): ABCD2 ACADM ACE ADH1B ADH5 AKT1 AKT2 ALDH2 ANXA5 APOA2 ARSA BACE1 BMP2 BRAF BST1 CASP1 CASP3 CASP7 CBR1 CCNA2 CCNT1 CD1A CDK6 CFB CHEK1 CLPP CMA1 CSK CTSG CYP21A2 DAPK1 DCK DHFR DPEP1 DPP4 DUT EGFR EPHB4 ERBB4 ESR1 FABP4 FABP5 FABP6 FABP7 FDPS FGF1 FGFR1 FKBP3 FNTA FOLH1 GATM GRB2 GSTM1 GSTM2 GSTP1 GSTT2 HCK HMOX1 IL2 INSR JAK2 JAK3 KIF11 KIT LCK LCN2 MDM2 MIF MMP12 MMP13 MMP16 MMP2 MMP3 MMP7 MMP8 MMP9 NCKAP1 NOS2 NOS3 NQO1 NR1H2 NR1H3 NR1H4 NR1I2 NR1I3 NR3C1 NR3C2 OAT PADI4 PAK5 PDE3B PDE4B PDE4D PDE5A PDK2 PDPK1 PGF PIMREG PNMT PPARA PPARG PRDX5 PROCR QPCT RARA RARB RARG RORA RXRA RXRB SERPINA1 SETD7 SGPL1 SHBG SPAG1 SRC STAT1 STS SULT1E1 TEK TGFB2 TGM3 THRB TPH1 TYRP1 VDR WAS XIAP ZAP70

Column: 12890_2026_4490_MOESM3_ESM.docx-0-PFOA_targets_n_234
Genes (156): ABCD2 ACADM ACE ADH1B ADH5 AKR1B10 AKT1 AKT2 ALDH2 ANXA5 APOA2 AR ARSA BACE1 BMP2 BRAF BST1 CA2 CASP1 CASP3 CASP7 CBR1 CCNA2 CCNT1 CDC25A CDK6 CES1 CES2 CFB CHEK1 CLPP CMA1 CSK CTSG CYP21A2 DAPK1 DCK DHFR DPEP1 DPP4 DUT EGFR EPHB4 ERBB4 ESR1 FAAH FABP2 FABP3 FABP4 FABP5 FABP6 FABP7 FDPS FFAR1 FGF1 FGFR1 FKBP3 FNTA FOLH1 GATM GPBAR1 GRB2 GRM2 GRM3 GRM6 GSTM1 GSTM2 GSTP1 GSTT2 HCK HMOX1 HSD11B1 IL2 INSR JAK2 JAK3 KDM2A KDM5C KIF11 KIT LCK LCN2 MDM2 MIF MMP12 MMP13 MMP16 MMP2 MMP3 MMP7 MMP8 MMP9 NCKAP1 NOS2 NOS3 NQO1 NR1H2 NR1H3 NR1H4 NR1I2 NR1I3 NR3C1 NR3C2 OAT ODC1 PADI4 PAK5 PDE3B PDE4B PDE4D PDE5A PDK2 PDPK1 PGF PHF8 PIM1 PIMREG PNMT POLB PPARA PPARD PPARG PRDX5 PROCR PTGER2 PTGFR PTPN1 QPCT RARA RARB RARG RORA RXRA RXRB SERPINA1 SETD7 SGPL1 SHBG SLC22A6 SPAG1 SRC ST14 STAT1 STS SULT1E1 TEK TGFB2 TGM3 THRB TPH1 TYRP1 UGT2B7 VDR WAS XIAP ZAP70

Column: 12890_2026_4490_MOESM3_ESM.docx-0-PFOS_targets_n_202
Genes (126): ABCD2 ACADM ACE ADH5 AKT1 AKT2 ALDH2 ANXA5 APOA2 ARSA BMP2 BRAF BST1 CASP1 CASP3 CASP7 CBR1 CCNA2 CCNT1 CD1A CDK6 CFB CHEK1 CMA1 CSK CTSG CYP21A2 DAPK1 DCK DHFR DPEP1 DPP4 DUT EGFR EPHB4 ERBB4 ESR1 FABP4 FABP5 FABP6 FABP7 FDPS FGF1 FGFR1 FKBP3 FNTA FOLH1 GATM GMPR GRB2 GSTM1 GSTM2 GSTP1 GSTT2 HCK HMOX1 IL2 INSR JAK2 JAK3 KIF11 KIT LCK LCN2 MDM2 MIF MMP12 MMP13 MMP2 MMP3 MMP8 MMP9 NCKAP1 NOS3 NQO1 NR1H2 NR1H3 NR1H4 NR1I2 NR1I3 NR3C1 NR3C2 OAT PADI4 PAK5 PAK6 PDE3B PDE4B PDE4D PDE5A PDK2 PDPK1 PGF PIM1 PIMREG PNMT PPARA PPARG PRDX5 PROCR RARA RARB RARG RORA RXRA RXRB SERPINA1 SETD7 SGPL1 SHBG SIRT5 SPAG1 SRC STAT1 STS SULT1E1 TEK TGFB2 TGM3 THRB TPH1 TYRP1 VDR WAS XIAP ZAP70

Column: 12890_2026_4490_MOESM4_ESM.docx-0-No_1
Genes (2153): A2M ABCA1 ABCA13 ABCA3 ABCA5 ABCA6 ABCA7 ABCB1 ABCB11 ABCB4 ABCC1 ABCC2 ABCC4 ABCC9 ABCG1 ABCG2 ABHD12B ABHD2 ABL1 ACAD9 ACADS ACD ACE2 ACHE ACKR2 ACKR3 ACKR5 ACTA1 ACTA2 ACTB ACVR1B ACYP1 ADA ADAM15 ADAM17 ADAM19 ADAM8 ADAM9 ADAMTS13 ADAMTSL1 ADARB1 ADARB2 ADCY1 ADCY2 ADCY3 ADCY8 ADCYAP1R1 ADGRG1 ADGRG6 ADGRL4 ADH1C ADIPOQ ADIPOR1 ADM ADORA2A ADORA2B ADRA1D ADRB1 AFM AFP AGBL4 AGR2 AGRN AGT AGTR1 AHCY AHNAK AHR AHRR AHSG AHSP AICDA AIMP1 AIMP2 AIP AKAP12 AKAP5 AKAP8 AKAP9 AKR1A1 AKR1C3 AKR1C4 AKT1 ALAD ALB ALDH1L1 ALDH2 ALDOA ALG10 ALK ALMS1 ALOX12 ALOX15 ALOX5 ALOX5AP ALPL AMACR AMOTL1 AMPD1 AMT ANGPT1 ANGPT2 ANGPTL4 ANK3 ANKRD2 ANKRD26 ANKRD44 ANKRD7 ANO1 ANXA1 ANXA11 ANXA5 AOC3 AP2A2 AP3D1 APAF1 APC APELA APEX1 APIP APLF APLNR APOA1 APOA2 APOA4 APOB APOE APOH APOM APTX AQP5 ARB2A AREG ARF4 ARG1 ARG2 ARHGAP5 ARHGDIA ARHGDIB ARL4A ARMCX2 ARNT ARPIN ARRB2 ARRDC1 ARVCF ASGR1 ASRGL1 ASTN2 ASXL1 ATAD1 ATF3 ATF4 ATF6 ATG16L1 ATG4B ATG5 ATG7 ATM ATP10B ATP12A ATP1B2 ATP2A1 ATP2A2 ATP2C2 ATP7B ATP8B1 ATR ATRIP ATRNL1 ATRX ATXN7 AUH AURKA AVP AXIN2 AXL AZGP1 AZU1 B2M B3GAT1 BAIAP2 BAK1 BAMBI BANF1 BAP1 BARD1 BAX BCL2 BCL2L1 BCL6 BCR BDKRB2 BDNF BECN1 BGLAP BHMT BHMT2 BICD1 BID BIRC3 BIVM-ERCC5 BMAL1 BMP4 BMP6 BMPR1A BMPR2 BNIP3L BOD1L1 BOLA3 BPI BPIFA1 BPIFB1 BRAF BRCA1 BRCA2 BRD10 BRD4 BRINP3 BRIP1 BSG BST1 BTBD16 BTC BTG3 BTRC BUB1 BUB1B BUB3 C12orf42 C14orf39 C1GALT1C1 C3 C3AR1 C4A C4BPB C4orf33 C5 C5AR1 CA3 CA4 CA9 CADM1 CADM2 CALB2 CALCA CALCR CALN1 CALR CAMK1D CAMK2A CAMP CANT1 CANX CAP1 CAPN1 CARMIL2 CASP10 CASP3 CASP8 CASP9 CASR CAST CAT CAV1 CBL CBR1 CBR3 CBS CCDC174 CCDC38 CCDC71L CCDC8 CCDC91 CCHCR1 CCKBR CCL1 CCL11 CCL13 CCL17 CCL18 CCL19 CCL20 CCL21 CCL22 CCL24 CCL26 CCL3 CCL4 CCL7 CCN1 CCN2 CCNA1 CCNA2 CCND1 CCND3 CCNH CCNL1 CCR1 CCR2 CCR3 CCR4 CCR5 CCR6 CCR7 CCR8 CD14 CD151 CD163 CD1A CD200 CD207 CD209 CD22 CD24 CD27 CD274 CD28 CD36 CD4 CD40 CD40LG CD58 CD5L CD63 CD68 CD69 CD70 CD74 CD79A CD80 CD81 CD83 CD86 CD8A CD9 CD93 CD96 CDA CDC25A CDC25B CDC25C CDC42EP3 CDC45 CDC50A CDC5L CDC6 CDC73 CDCA7 CDH13 CDH15 CDH23 CDH6 CDHR3 CDIPT CDK1 CDK2 CDK4 CDK5 CDK6 CDK7 CDKN1A CDKN1B CDKN1C CDRT4 CDT1 CDYL CEACAM1 CEACAM5 CEACAM6 CEACAM7 CEBPA CEBPB CELSR1 CEMIP CENPS CENPX CEP57 CER1 CETP CFAP221 CFAP47 CFAP58 CFH CFLAR CGA CGAS CHAT CHEK1 CHEK2 CHGA CHI3L1 CHIA CHID1 CHIT1 CHRM1 CHRM2 CHRM3 CHRM5 CHRNA1 CHRNA4 CHRNA7 CHUK CIP2A CIRBP CISH CKB CKM CKMT1B CKMT2 CLCA1 CLDN2 CLDN4 CLEC5A CLEC7A CLEC9A CLSPN CLSTN2 CLU CNN1 COBL COL18A1 COL1A1 COL1A2 COL4A3 COL6A1 COL8A1 COMMD10 COMT COPA COX5A CP CPXM2 CR1 CRACD CRACR2B CRAT CREB1 CREB5 CREBBP CRHR1 CRISPLD2 CRLF2 CRYAB CRYGD CS CSF1 CSF1R CSF2 CSF3 CSMD1 CSNK1A1L CST3 CSTA CSTF1 CTBP1 CTBP2 CTC1 CTH CTLA4 CTNNB1 CTNND2 CTRB1 CTRB2 CTSC CTSD CTSG CTSH CTSK CTSS CTTN CUL1 CUL3 CUL4A CUL7 CX3CL1 CX3CR1 CXADR CXCL1 CXCL10 CXCL11 CXCL12 CXCL13 CXCL14 CXCL16 CXCL2 CXCL5 CXCL6 CXCL9 CXCR1 CXCR2 CXCR3 CXCR4 CXCR6 CYBA CYBB CYBC1 CYCS CYLC2 CYLD CYP17A1 CYP19A1 CYP1A1 CYP1A2 CYP1B1 CYP24A1 CYP27B1 CYP2A13 CYP2A6 CYP2A7 CYP2B6 CYP2C19 CYP2C9 CYP2D6 CYP2E1 CYP2J2 CYP3A4 CYP3A43 CYP3A5 CYP3A7 CYP4F2 CYP7B1 CYS1 CYSLTR1 CYSLTR2 CYYR1 DAAM2 DAB2IP DAXX DBH DBP DCAF8L1 DCDC2 DCK DCLRE1A DCLRE1C DCN DCTN1 DDB1 DDB2 DDIT3 DDR1 DDR2 DDT DDTL DDX1 DDX11 DDX18 DDX39A DDX41 DDX47 DEFB1 DEFB103B DEFB4A DFFB DGKA DHDH DHFR DHX36 DHX9 DIABLO DICER1 DIO1 DIO2 DIPK2A DIS3L2 DKC1 DKK1 DKK2 DLG1 DMAC1 DMD DNA2 DNAAF4 DNAH5 DNAH6 DNAH8 DNAJB4 DNAJC15 DNAJC18 DNER DNMT1 DNMT3B DNTTIP2 DOCK1 DOCK4 DPP10 DPP4 DRD1 DRD2 DRD4 DSCAM DUOX1 DUOX2 DUSP1 DUSP4 DYNC2H1 DYRK2 E2F4 EDEM1 EDIL3 EDN1 EEF1A2 EFEMP2 EFHC1 EFNA2 EFS EGF EGLN1 EGLN2 EGR1 EGR3 EHF EIF2A EIF2AK3 EIF4EBP1 EIF4ENIF1 ELAC2 ELAVL1 ELMO1 EME1 EMX2 ENG ENO1 ENO2 ENOSF1 ENTPD1 EP300 EPAS1 EPCAM EPHB2 EPHX2 EPO EPRS1 EPX ERBB2 ERBB3 ERCC1 ERCC2 ERCC3 ERCC4 ERCC6 ERCC6L ERCC6L2 ERCC8 ERRFI1 ESM1 ESR1 ESR2 ETAA1 ETV6 EXD2 EXO1 EXO5 EXPH5 EXT1 EXT2 EYA1 EYA2 EZR F11 F13A1 F2 F2R F2RL1 F3 F9 FAAP100 FAAP20 FAAP24 FABP4 FABP5 FABP7 FAH FAIM2 FAM120B FAN1 FANCA FANCB FANCC FANCD2 FANCE FANCF FANCG FANCI FANCL FANCM FARSB FAS FASLG FBH1 FBLN1 FBN1 FBXL16 FBXL7 FBXO11 FBXO32 FBXO33 FBXO38 FBXW7 FCGR1A FCHO2 FEN1 FERMT3 FEZ2 FFAR2 FGA FGB FGF1 FGF10 FGF2 FGF23 FGF4 FGF7 FGF9 FGFR1 FGFR2 FGG FGL2 FH FHIT FHL1 FIGNL1 FKBP5 FLT1 FLT3 FMR1 FN1 FN3K FNDC5 FNIP1 FOCAD FOLH1 FOS FOSL1 FOSL2 FOXA1 FOXA2 FOXC1 FOXG1 FOXO1 FOXO3 FOXP1 FOXP3 FPR2 FPR3 FSBP FSCN1 FST FSTL1 FTO FUNDC1 FUT2 FUT8 FUT9 FYB1 FZD4 FZD7 FZD8 G3BP1 G6PD GAA GAB2 GABARAPL1 GABPA GABRA2 GABRB1 GADD45A GALC GAPDH GATA2 GATA3 GATA4 GCLC GCLM GDF11 GDF15 GEMIN5 GEN1 GGH GGT1 GHR GHRL GIMAP2 GINS1 GLA GLB1 GLE1 GLIS3 GLP1R GLRX GMPR2 GNAT2 GNL3L GNPDA2 GP1BB GPC3 GPNMB GPR15 GPR37 GPRC5A GPRC5B GPSM1 GPT GPT2 GPX1 GPX2 GPX3 GPX4 GREM1 GRIA3 GRIK2 GRIK5 GRIN2B GRK6 GRM1 GRM7 GRN GRP GSDMA GSK3B GSR GSS GSTA1 GSTA4 GSTCD GSTM3 GSTO1 GSTO2 GSTZ1 GULP1 GYPA GZMA GZMB GZMK H2AC18 H2AC20 H2AX H2BC21 H3-3B H3-4 H3-5 H3-7 H3C12 H3C13 HADHA HADHB HAMP HAS1 HAS2 HAVCR2 HBA1 HBB HBEGF HBG2 HCK HCRT HDAC1 HDAC5 HDAC6 HDAC7 HDAC8 HDAC9 HELB HELLS HELQ HERC2 HES1 HEYL HFE HFM1 HGF HHLA2 HIF1A HIF1AN HIRA HLA-A HLA-B HLA-C HLA-DPA1 HLA-DPB1 HLTF HMGB1 HMGCR HMOX2 HNF1A HNRNPA2B1 HNRNPD HNRNPH2 HNRNPLL HOXB13 HP HPRT1 HPSE HRAS HRH1 HRH2 HROB HS6ST1 HSD17B1 HSD17B13 HSD17B2 HSD17B4 HSD3B1 HSD3B2 HSF2 HSP90AA1 HSP90AB1 HSP90B1 HSPA12A HSPA1A HSPA1B HSPA1L HSPA4 HSPA5 HSPB1 HSPB8 HSPD1 HSPE1 HSPG2 HTR1B HTR1D HTR2A HTR4 HTRA2 HUS1 HYAL1 HYAL2 HYDIN HYOU1 IBA57 ICAM1 ICAM3 ICOSLG IDE IDO1 IFIH1 IFIT3 IFNA1 IFNAR2 IFNB1 IFNGR1 IFNGR2 IFNL3 IFNL4 IFRD1 IGF1 IGF1R IGF2 IGF2R IGFALS IGFBP1 IGFBP2 IGFBP3 IGFBP5 IGFBP6 IGFBP7 IGHMBP2 IGSF1 IGSF3 IKBKB IKZF1 IL10 IL10RA IL11 IL12A IL12B IL12RB2 IL13RA1 IL13RA2 IL15 IL15RA IL16 IL17C IL17F IL17RA IL18 IL18R1 IL19 IL1A IL1R1 IL1R2 IL1RAP IL1RAPL2 IL1RN IL2 IL22 IL23A IL23R IL25 IL26 IL27 IL2RA IL3 IL32 IL33 IL33R IL36A IL36B IL36G IL4 IL4R IL5 IL5RA IL6R IL7 IL7R IL9 IL9R INPP5E INS INSIG2 INSR INSYN1 IRAG2 IRAK1 IRAK2 IRF1 IRF3 IRS1 ISCA2 ISL1 ITGA11 ITGA3 ITGA4 ITGAE ITGAL ITGAM ITGAV ITGAX ITGB1 ITGB2 ITGB3 ITGB5 ITGB8 ITIH4 ITLN1 ITPR1 IVNS1ABP JAG1 JAK2 JAK3 JAKMIP3 JAM2 JCAD JMJD1C JRKL JUN KAT2B KAT5 KAT7 KAZN KCNE1 KCNE2 KCNH5 KCNH7 KCNJ6 KCNN4 KCTD13 KDELR2 KDR KEAP1 KHDRBS2 KIR2DS1 KIT KITLG KL KLF15 KLF5 KLF6 KLF9 KLHL40 KLK1 KLK5 KLRC2 KLRD1 KLRK1 KMT5B KNG1 KRT18 KRT19 KRT23 KYAT3 LACTB LAMA1 LAMA2 LAMP2 LAMP3 LBP LCAT LCN1 LCN2 LDLR LEF1 LEP LEPR LEPROT LGALS13 LGALS3 LGALS9 LGR6 LHX9 LIG1 LIG3 LIG4 LILRB4 LINGO2 LIPC LIPF LIPM LITAF LMNA LMNB1 LMO2 LMOD1 LMOD3 LMX1A LOX LOXL2 LPAR1 LPCAT1 LPCAT2 LPL LRATD1 LRIG1 LRP1B LRP5 LRP6 LRP8 LRRC49 LRRC9 LSM11 LSR LTA LTA4H LTB4R LTB4R2 LTBP4 LTBR LTC4S LTF LY96 LYN LYNX1 LZTR1 LZTS1 M1AP MAD2L2 MAF MAFB MAGEC1 MAGEC2 MAJIN MALT1 MAML3 MAN1B1 MAOB MAP10 MAP1LC3A MAP1LC3B MAP2K1 MAP2K2 MAP2K3 MAP2K7 MAP3K13 MAP3K5 MAPK1 MAPK10 MAPK13 MAPK14 MAPK15 MAPK3 MAPK7 MAPK8 MAPK8IP2 MAPKAPK2 MARCHF1 MARCO MASP1 MASP2 MAST2 MATR3 MAVS MAX MB MBD2 MBD4 MBL2 MBOAT7 MCAM MCC MCIDAS MCL1 MCM10 MCM3 MCM3AP MCM4 MCM6 MCM8 MCM9 MCTP2 MDC1 MDH1B MDK MDM2 MEF2D MEGF10 MEN1 MERTK MEST MET METTL3 MFGE8 MFN2 MGAT5 MGMT MID1 MIF MIPEP MIS18BP1 MITF MLH1 MLH3 MME MMP10 MMP13 MMP14 MMP16 MMP2 MMP25 MMP3 MMP7 MMP8 MMRN1 MOB3B MOCS3 MOXD1 MPDU1 MPEG1 MPP2 MRC1 MRE11 MREG MRPL28 MSANTD3 MSH2 MSH3 MSH4 MSH5 MSLN MSMB MSR1 MSRA MSTN MSX2 MT-CO1 MT-CO2 MT2A MTHFD1 MTHFD1L MTHFD2 MTHFR MTOR MTR MTREX MTRR MTUS2 MUC1 MUC16 MUC2 MUC3A MUC4 MUC5AC MUC5B MUC6 MUC7 MUC8 MUS81 MUSK MUTYH MVP MX1 MYB MYBL2 MYC MYCN MYD88 MYF5 MYH6 MYL1 MYLK3 MYNN MYO16 MYO1A MYO5A MYOD1 MYOG MYOM2 MYPN MYSM1 NAA80 NAMPT NARS1 NAT1 NAT2 NBN NBR1 NCF1 NCF2 NCF4 NCOA3 NCOA4 NCOR2 NECTIN3 NEDD4 NEDD4L NEIL1 NEIL3 NETO1 NEU1 NF1 NF2 NFATC3 NFE2L2 NFKB1 NFKBIA NFKBIE NFU1 NFYC NGF NGFR NHEJ1 NHLRC2 NHP2 NID2 NINJ1 NKRF NKX2-1 NLRP1 NLRP10 NLRP3 NLRX1 NME2 NME9 NMUR2 NNMT NOD1 NOD2 NOL8 NOP10 NOS1 NOS1AP NOS2 NOS3 NOTCH1 NOTCH3 NOX4 NPC2 NPPA NPPB NQO1 NR1H3 NR1H4 NR1I2 NR2C2 NR3C1 NR4A3 NRAS NREP NRF1 NRG1 NRG3 NRP1 NSD1 NSMCE2 NSMCE3 NSUN2 NT5DC1 NT5E NTF3 NTHL1 NTM NTRK1 NUBP1 NUBP2 NUCB2 NUCLEOLIN NUDT12 NUF2 OAS1 OAT OBSL1 OCA2 OGG1 OLFM4 OMA1 OMP OPA1 OPCML OPRD1 OPRM1 ORAI1 ORAI3 ORMDL3 OSBPL2 OSBPL6 OSGIN1 OTC OTOL1 P2RX3 P2RX4 P2RX7 PAK6 PALB2 PAMR1 PANX1 PAPPA PARD3 PARG PARK7 PARP1 PARP2 PARP4 PAX3 PAX5 PAXIP1 PAXX PBRM1 PCDH10 PCDH19 PCDH8 PCMT1 PCNA PCNT PCSK9 PCTP PDCD1 PDCD1LG2 PDCD5 PDE3A PDE4B PDE4C PDE4D PDE4DIP PDE5A PDE7A PDGFRA PDGFRB PDHA1 PDIA6 PDZD2 PECAM1 PECR PELI2 PEPD PF4 PF4V1 PGAM5 PGF PGR PHB1 PHEX PHGDH PHOX2B PI3 PIAS1 PIAS4 PIEZO1 PIF1 PIGR PIK3C2A PIK3CA PIK3CB PIK3CD PIK3CG PIK3R3 PIM1 PIM3 PIN1 PINK1 PIR PKM PKN2 PLA2G10 PLA2G2A PLA2G2D PLA2G4A PLA2G6 PLA2G7 PLA2R1 PLAGL2 PLAT PLAU PLAUR PLCE1 PLK1 PLPP3 PLTP PML PMS1 PMS2 PNKP PNPLA3 POC1B POLB POLD1 POLD3 POLD4 POLE POLH POLI POLL POLM POLN POLQ POLR2H PON1 PON2 POSTN POT1 PPARA PPARD PPARG PPARGC1A PPBP PPFIA2 PPHLN1 PPIA PPIG PPM1A PPM1D PPP1R12C PPP1R2C PRDM15 PRDM2 PRDX6 PRF1 PRIM1 PRKAA1 PRKACA PRKACB PRKAR1A PRKCA PRKCD PRKCZ PRKDC PRKN PRL PRMT1 PRMT5 PRMT7 PROM1 PROZ PRRC2B PRSS35 PRTN3 PRUNE2 PSAT1 PSMA4 PSORS1C1 PSORS1C2 PTAFR PTCH1 PTCHD1 PTGER1 PTGER2 PTGER4 PTGIS PTGS1 PTGS2 PTH PTPA PTPN1 PTPN11 PTPN22 PTPN3 PTPN6 PTPRD PTX3 QKI RAB15 RAB26 RAB27A RAB32 RAB3A RAB4B RAC1 RAC2 RACK1 RAD17 RAD18 RAD21 RAD23B RAD50 RAD51 RAD51B RAD51C RAD51D RAD52 RAD54B RAD54L RAD9A RAF1 RAG1 RAN RAP1A RAP2C RAPGEF3 RAPGEF4 RARA RARB RARG RARRES2 RASA2 RB1 RB1CC1 RBBP8 RBFOX1 RBP4 RCN3 RCSD1 RECK RECQL RECQL4 RECQL5 RELA RELB REN RERG REST RET RETN REV1 REV3L RFC2 RFWD3 RGS10 RGS11 RGS17 RGS2 RGS20 RGS5 RGS6 RGS8 RGS9 RHBDD1 RHBDF2 RHOD RHOH RIF1 RIGI RIMS1 RIN3 RIPK1 RIPK2 RIPK3 RIT1 RLN1 RMDN2 RMI1 RMI2 RNASE2 RNASEH1 RNASEL RNF150 RNF168 RNF212 RNF4 RNF41 RNF8 ROBO2 ROCK1 ROMO1 RORA RORC ROS1 RPA1 RPA2 RPA3 RPH3A RPL11 RPL32 RPL35A RPL36A-HNRNPH2 RPL5 RPS17 RPS19 RPS24 RPS27A RPS6KA2 RPS6KA5 RRAS RREB1 RSPH1 RSPH3 RSPH9 RTEL1 RUNX1 RXRA RXRB RXRG S100A1 S100A12 S100A4 S100A7 S100A8 S100A9 S1PR2 S1PR5 SAA1 SAMD9L SAMHD1 SAT2 SATB1 SBDS SCARB1 SCFD2 SCLT1 SCNN1G SCUBE2 SDC1 SDHA SDHAF2 SDHC SDHD SEC14L2 SEC24C SELENOF SELENON SELENOP SELL SELP SELPLG SEMA7A SEPTIN2 SEPTIN7 SEPTIN9 SERINC1 SERPINA10 SERPINA11 SERPINA12 SERPINA2 SERPINA4 SERPINA6 SERPINA7 SERPINA9 SERPINB1 SERPINB8 SERPINB9 SERPINC1 SERPINE1 SERPINF1 SERPING1 SERPINI1 SESN2 SETD2 SETX SEZ6L SFRP2 SFRP5 SFTPA1 SFTPA2 SFTPC SGK1 SGMS1 SGMS2 SGO1 SH3GL2 SHBG SHMT1 SHOC2 SHOX SIGLEC1 SIGLEC14 SIGLEC8 SIGLEC9 SIRPA SIRT1 SIRT2 SIRT3 SIRT6 SKIC2 SKP2 SLAMF1 SLC11A1 SLC16A4 SLC16A7 SLC17A5 SLC18A2 SLC19A1 SLC22A3 SLC23A1 SLC23A2 SLC24A3 SLC26A4 SLC27A6 SLC2A1 SLC2A4 SLC30A1 SLC30A4 SLC35F4 SLC38A6 SLC39A2 SLC39A7 SLC44A1 SLC4A1 SLC4A2 SLC52A2 SLC52A3 SLC5A12 SLC6A3 SLC6A4 SLCO6A1 SLIT2 SLPI SLX1A SLX4 SMAD2 SMAD3 SMAD4 SMAD7 SMARCA2 SMARCA4 SMARCAD1 SMARCAL1 SMARCB1 SMC3 SMC5 SMC6 SMPD2 SNAI1 SNAI2 SNCG SNRPN SNTG1 SNX9 SOAT2 SOBP SOCS2 SOCS3 SOCS5 SOD2 SOFU1 SOS1 SOS2 SOWAHB SOX1 SOX30 SOX5 SP1 SP100 SPAAR SPAG16 SPARC SPATA13 SPCS3 SPDEF SPIDR SPINK13 SPINT1 SPINT2 SPNS2 SPO11 SPP1 SPRED1 SPRTN SPRY2 SQSTM1 SRA1 SRC SREK1 SRF SRP72 SRSF1 SRXN1 SSBP1 SSTR3 ST6GAL1 ST8SIA2 STAT1 STAT3 STAT4 STAT6 STIM2 STING1 STK11 STK11IP STN1 SUFU SULF2 SULT1A1 SUMF1 SUMO1 SUMO2 SUPV3L1 SURF1 SUV39H1 SWSAP1 SYK SYT1 SYT9 TAC1 TAC3 TACC2 TACR2 TACSTD2 TAFA2 TAMM41 TAS2R1 TBCK TBX1 TBX4 TBX5 TCEAL1 TCF12 TCHP TCIM TCN2 TCOF1 TDP1 TDRD3 TEK TEKT3 TENM2 TENM3 TENM4 TENT5C TEP1 TERB2 TERF1 TERF2 TERT TES TET1 TET2 TET3 TF TFAM TFAP2C TFEB TFF1 TFF2 TFF3 TFRC TGFA TGFB2 TGFBR1 TGFBR2 TGFBR3 TGIF1 TGM1 TGM2 THBD THBS1 THSD4 THSD7A TIA1 TICRR TIMELESS TIMP2 TIMP3 TINF2 TIPIN TK2 TLL1 TLR1 TLR2 TLR3 TLR5 TLR6 TLR7 TLR8 TLR9 TM6SF2 TMBIM4 TMC3 TMED3 TMEM127 TMEM169 TMEM182 TMEM196 TMEM200A TMEM203 TMEM254 TMEM26 TMPO TMPRSS2 TNC TNFRSF10A TNFRSF10B TNFRSF11A TNFRSF11B TNFRSF12A TNFRSF1A TNFRSF1B TNFRSF21 TNFRSF8 TNFSF10 TNFSF11 TNFSF12 TNFSF13B TNIP1 TNKS TNNI3 TNNT2 TNS1 TOLLIP TOP1 TOP1MT TOP2A TOP2B TOP3A TOP3B TOPBP1 TP53BP1 TP53I3 TP63 TP73 TPI1 TPO TRA TRAF6 TREM1 TREX1 TRIM16 TRIM63 TRIP4 TRPA1 TRPC1 TRPC3 TRPC4 TRPC6 TRPM7 TRPM8 TRPS1 TRPV1 TRPV4 TSG101 TSHR TSLP TSN TSPAN17 TSPAN5 TSPO TSPO2 TTF1 TTF2 TTN TTR TWNK TXN TXNRD1 TYMS TYR UBC UBE2I UBE2N UBE2T UBE2V2 UCHL1 UCP2 UCP3 UFD1 UGT1A4 UIMC1 ULK1 UNG UQCRC2 USH2A USP1 USP10 USP14 USP17L2 USP25 USP7 UTS2 VAMP2 VAMP3 VAMP8 VAPA VCAM1 VCAN VCL VDAC1 VDAC2 VEGFB VEGFC VEPH1 VHL VIP VIPR1 VIPR2 VSIR VTN VWF WAS WDHD1 WEE1 WFDC2 WHRN WIPF1 WLS WNK1 WNT3A WNT4 WNT5A WNT5B WNT7A WRAP53 WRN WRNIP1 WT1 WWOX WWTR1 XAB2 XBP1 XDH XIRP2 XK XPA XPC XRCC1 XRCC2 XRCC3 XRCC4 XRCC5 XRCC6 YAP1 YBX3 YES1 YWHAQ YY1 ZBED5 ZBTB17 ZBTB24 ZBTB9 ZEB1 ZFP36 ZFP36L1 ZFPM1 ZFYVE28 ZKSCAN4 ZKSCAN5 ZMPSTE24 ZNF143 ZNF230 ZNF277 ZNF350 ZNF536 ZNF607 ZRANB3 ZW10 ZWINT
